Gene lists read by software from the paper's tables and supplementary files (Rummagene). Names were converted to human gene symbols, whatever the organism studied; row order is not kept.

Genes (12): ACTN2, ADAM15, ADAM23, ADCY1, AKT2, ARHGEF7, CACNA1C, CDC42, DUSP4, MAPK1, PDLIM3, RAPGEF5
Column: Table2.XLSX-FINAL-Unnamed_1
Caption: Pct score cutoff of 0.9 was based on previous work of Ripke et al. (**2**)  Click here for additional data file

Genes (21): ADAM23, ADCY2, AGGF1, AKT2, APPL2, ARHGEF18, ARHGEF7, AXIN1, CACNA1C, CDC42, CDK2, CDK6, DUSP5, ERBB4, GRIN2A, MAP3K1, MAPK1, MAPK3, PDE1B, PRKAR2B, ZBTB21
Column: Table2.XLSX-FINAL-Unnamed_2
Caption: Pct score cutoff of 0.9 was based on previous work of Ripke et al. (**2**)  Click here for additional data file

Genes (26): ADCY9, ADRB1, AKT2, ARHGEF18, ARHGEF7, CALM3, CAMK2A, CDC42, CDK2, CDK6, CLDN11, CREB5, CRKL, CXCL12, DAG1, DUSP8, KDM1A, MAP2K4, MAP3K14, MAPK1, MAPK3, MITF, PALM2AKAP2, PRKAR2B, PTGS2, RREB1
Column: Table2.XLSX-FINAL-Unnamed_3
Caption: Pct score cutoff of 0.9 was based on previous work of Ripke et al. (**2**)  Click here for additional data file

Genes (29): ADRB1, AKT2, ARHGEF18, ARHGEF7, AXIN1, CALM3, CAMK2A, CDC42, CDK2, CEP128, CFL2, CLDN11, CLDN22, CRKL, CXCL12, E2F6, EPHA5, ERBB4, KDELR3, MAP3K1, MAPK1, MAPK10, MAPK3, PALM2AKAP2, PRKAR2B, RYR2, SIK1, TCF4, YBX3
Column: Table2.XLSX-FINAL-Unnamed_4
Caption: Pct score cutoff of 0.9 was based on previous work of Ripke et al. (**2**)  Click here for additional data file

Genes (30): ARHGEF7, BCL2L11, BMP7, CACNA1C, CALM3, CAMK2A, CDC42, CDK2, CDK6, CREB5, CXCL12, EFNA2, EPHA7, GSK3B, ITGA5, MAP2K4, MAP3K1, MAP3K14, MAPK1, MAPK10, MAPK3, MET, NCOA2, NRG2, PALM2AKAP2, PLCB1, PRKAR2B, RAVER2, SLC12A2, YBX3
Column: Table2.XLSX-FINAL-Unnamed_5
Caption: Pct score cutoff of 0.9 was based on previous work of Ripke et al. (**2**)  Click here for additional data file

Genes (29): ARHGEF18, CACNA1C, CAMK2A, CDC42, CDK6, CLDN11, CREB5, CRKL, DR1, E2F6, EFNA2, EPHA5, GLIS2, GNAT1, GRIA1, GUCY1A2, MAP2K4, MAP3K1, MAP3K13, MAPK1, MAPK10, MAPK3, MITF, NRG2, PDE10A, PRKAR2B, PTGS2, SNRK, SRC
Column: Table2.XLSX-FINAL-Unnamed_6
Caption: Pct score cutoff of 0.9 was based on previous work of Ripke et al. (**2**)  Click here for additional data file

Genes (32): AURKA, C21orf91, CACNA1D, CDC42, CFL2, CLDN22, CREB5, CXCL12, DUSP4, E2F6, EPHA5, EPHA7, GNAT1, GRIA4, GRIN2A, KDM5B, MAP2K4, MAP3K13, MAP3K14, MAP3K2, MAPK1, MAPK3, MET, NRG2, NRG3, PDE4A, PLCB1, PRKAR2B, PRKD3, PTGS2, RB1, SWT1
Column: Table2.XLSX-FINAL-Unnamed_7
Caption: Pct score cutoff of 0.9 was based on previous work of Ripke et al. (**2**)  Click here for additional data file

Genes (30): ABHD5, AXIN1, CDK2, CRKL, DUSP4, DUSP5, EFNA2, EPHA7, EPHA8, GLIS2, GNAT1, GRIN2A, MAP3K1, MAP3K13, MAP3K14, MAPK1, MAPK10, MAPK3, PDE10A, PDE1B, PIK3R3, PPP1CB, PRKAR2B, PTPN5, PXN, SPTLC1, SRC, STK40, TCF4, YBX3
Column: Table2.XLSX-FINAL-Unnamed_8
Caption: Pct score cutoff of 0.9 was based on previous work of Ripke et al. (**2**)  Click here for additional data file

Genes (29): BCL2L11, CDK6, CXCL12, DUSP5, DUSP8, EFNA3, EPHA8, GLIS2, GNAT1, GRM2, GSK3B, MAP3K14, MAP3K2, MAPK1, MAPK10, MAPK3, MET, NCK1, NCOA3, PDE1B, PLCB1, PRKAR2B, PRKD3, PTBP1, PTGS2, PTPN14, RAPGEF5, SRC, TJP1
Column: Table2.XLSX-FINAL-Unnamed_9
Caption: Pct score cutoff of 0.9 was based on previous work of Ripke et al. (**2**)  Click here for additional data file

Genes (25): BMP7, CSMD1, DUSP8, E2F6, EFNA2, EFNB2, GNA13, GRM5, GUCY1A2, MAP3K13, MAP3K20, MAPK1, MAPK10, MAPK3, MET, MTF1, NCK1, NRG2, PDE4A, PIK3R3, PPP1CB, PRKAR2B, SLC8A1, SRC, TCF4
Column: Table2.XLSX-FINAL-Unnamed_10
Caption: Pct score cutoff of 0.9 was based on previous work of Ripke et al. (**2**)  Click here for additional data file

Genes (23): CAMK2A, CLDN11, CLEC16A, DUSP10, EFNA3, EPHA5, GBP3, GNA13, GNAT1, GSK3B, ITGA5, MAP3K14, MAPK1, MAPK10, MAPK3, NCK1, NF1, NRG3, PDE4D, PIK3R3, PRKAR2B, PRKD3, WBP1L
Column: Table2.XLSX-FINAL-Unnamed_11
Caption: Pct score cutoff of 0.9 was based on previous work of Ripke et al. (**2**)  Click here for additional data file

Genes (22): CACNA1C, CDC42, EFNB2, EPHA7, GNA13, GNAT1, GSK3B, H3-3B, HMGN3, MAP2K4, MAPK1, MAPK10, MAPK3, MAX, NCK1, NOTCH1, PDE7A, PRKAR2B, PTGS2, PXN, SHISA9, SRC
Column: Table2.XLSX-FINAL-Unnamed_12
Caption: Pct score cutoff of 0.9 was based on previous work of Ripke et al. (**2**)  Click here for additional data file

Genes (20): CDK2, EPHA5, EPHA8, GSK3B, MAP3K1, MAPK1, MAPK3, MET, NECTIN1, NF1, PIK3R3, PLCB1, PPP1CB, PTPN2, PXN, RAC1, SEMA4D, TCF4, TJP1, VPS37A
Column: Table2.XLSX-FINAL-Unnamed_13
Caption: Pct score cutoff of 0.9 was based on previous work of Ripke et al. (**2**)  Click here for additional data file

Genes (21): CDK2, CDK6, CLDN22, DUSP4, EPHA7, EPHB3, H3-3B, HIPK2, MAP3K2, MAP3K20, MAPK10, MAPK3, NCK1, NOTCH1, PIK3R3, PLCB1, PPP1CB, PPP1R7, PRKAR2B, PTPN5, SRC
Column: Table2.XLSX-FINAL-Unnamed_14
Caption: Pct score cutoff of 0.9 was based on previous work of Ripke et al. (**2**)  Click here for additional data file

Genes (21): CLDN11, E2F6, EFR3A, EPHA8, GNA13, KDELR3, MAP2K4, MAP3K13, NCK1, NFATC1, PIK3R3, PLCB1, PPP1R14B, PPP1R7, PRKAR2B, PRKD3, PTPN14, PXN, RB1, TJP1, UBE2G1
Column: Table2.XLSX-FINAL-Unnamed_15
Caption: Pct score cutoff of 0.9 was based on previous work of Ripke et al. (**2**)  Click here for additional data file

Genes (19): EPHB3, FZD3, GNAT1, MAP3K1, MAP3K14, MAP3K20, MAPK1, NFATC1, PDE10A, PLCB1, PPP1R14B, PPP2R5C, PRKAG2, PRKD3, PTGS2, RORA, RYR2, SRC, USP30
Column: Table2.XLSX-FINAL-Unnamed_16
Caption: Pct score cutoff of 0.9 was based on previous work of Ripke et al. (**2**)  Click here for additional data file

Genes (15): DENND1B, E2F7, FZD3, GNA13, GRIN2A, MAPK1, MAPK3, PDE4A, PIK3R3, PRKAG2, PRKAR2B, PXN, SEMA4D, TCF3, TCF4
Column: Table2.XLSX-FINAL-Unnamed_17
Caption: Pct score cutoff of 0.9 was based on previous work of Ripke et al. (**2**)  Click here for additional data file

Genes (14): DUSP5, GLIS2, GNAT1, HLTF, ITGA5, MAPK10, MAPK3, MET, PPP1CB, PRKAR2B, PRKD3, RAC1, TCF4, WNT7A
Column: Table2.XLSX-FINAL-Unnamed_18
Caption: Pct score cutoff of 0.9 was based on previous work of Ripke et al. (**2**)  Click here for additional data file

Genes (15): ESRRA, GNA13, GSK3B, KLF12, MAP3K14, MAPK10, NF1, NFATC1, PRKAR2B, PRKD3, PXN, RAC1, RB1, RYR2, TAF7L
Column: Table2.XLSX-FINAL-Unnamed_19
Caption: Pct score cutoff of 0.9 was based on previous work of Ripke et al. (**2**)  Click here for additional data file

Genes (12): ANKRD12, GNAT1, HIPK2, MAPK1, NOTCH1, PDE10A, PRKAG2, PTGS2, SEMA4D, SLC8A1, SRC, ZBTB21
Column: Table2.XLSX-FINAL-Unnamed_20
Caption: Pct score cutoff of 0.9 was based on previous work of Ripke et al. (**2**)  Click here for additional data file

Genes (11): FMNL2, GSK3B, LRP6, MAPK3, MIB1, PDE1B, PIK3R3, PRKAR2B, PTP4A3, SBNO1, TCF3
Column: Table2.XLSX-FINAL-Unnamed_21
Caption: Pct score cutoff of 0.9 was based on previous work of Ripke et al. (**2**)  Click here for additional data file

Genes (11): COCH, CUX1, ITGA5, MAP2K4, MSI1, NCK1, NECTIN1, PDE4A, PRKAR2B, PTPN5, TCF4
Column: Table2.XLSX-FINAL-Unnamed_22
Caption: Pct score cutoff of 0.9 was based on previous work of Ripke et al. (**2**)  Click here for additional data file

Genes (9): EZH2, MAPK1, PDE4D, PTPN14, PXN, RAC1, RB1, STK3, ZBTB7A
Column: Table2.XLSX-FINAL-Unnamed_23
Caption: Pct score cutoff of 0.9 was based on previous work of Ripke et al. (**2**)  Click here for additional data file

Genes (9): DTNA, FOXN3, KLF4, MAPK3, PDE7A, PXN, RAC1, SPTB, SRC
Column: Table2.XLSX-FINAL-Unnamed_24
Caption: Pct score cutoff of 0.9 was based on previous work of Ripke et al. (**2**)  Click here for additional data file

Genes (9): MAPK10, NCK1, NETO1, PLCB1, RYR3, SNX25, SRC, TCF4, ZNF804A
Column: Table2.XLSX-FINAL-Unnamed_25
Caption: Pct score cutoff of 0.9 was based on previous work of Ripke et al. (**2**)  Click here for additional data file

Genes (8): AKT2, CTBP1, MAX, NFATC1, OSER1, PPP1CB, TCF4, TJP1
Column: Table2.XLSX-FINAL-Unnamed_26
Caption: Pct score cutoff of 0.9 was based on previous work of Ripke et al. (**2**)  Click here for additional data file

Genes (8): GBP3, HTT, MAP3K20, NF1, NRP1, PALM2AKAP2, PPP1R7, RREB1
Column: Table2.XLSX-FINAL-Unnamed_27
Caption: Pct score cutoff of 0.9 was based on previous work of Ripke et al. (**2**)  Click here for additional data file

Genes (7): COCH, MED27, NOTCH1, PALM2AKAP2, PIK3R3, PPP1R14B, TBX3
Column: Table2.XLSX-FINAL-Unnamed_28
Caption: Pct score cutoff of 0.9 was based on previous work of Ripke et al. (**2**)  Click here for additional data file

Genes (7): DTNA, GLIPR1, PIK3R3, PLCB1, PRKAG2, SCRT1, UNC79
Column: Table2.XLSX-FINAL-Unnamed_29
Caption: Pct score cutoff of 0.9 was based on previous work of Ripke et al. (**2**)  Click here for additional data file

Genes (7): MED27, PLCB1, PLXNA2, PRKAR2B, SIK1, SLC6A1, ZNF365
Column: Table2.XLSX-FINAL-Unnamed_30
Caption: Pct score cutoff of 0.9 was based on previous work of Ripke et al. (**2**)  Click here for additional data file

Genes (7): CDC37L1, CLDN11, JADE1, PLXNA3, PRKAG2, PRKD3, RSKR
Column: Table2.XLSX-FINAL-Unnamed_31
Caption: Pct score cutoff of 0.9 was based on previous work of Ripke et al. (**2**)  Click here for additional data file

Genes (7): GABRA1, PLXNB2, PRKAR2B, PTGS2, SLC1A5, TBCE, ZMYM2
Column: Table2.XLSX-FINAL-Unnamed_32
Caption: Pct score cutoff of 0.9 was based on previous work of Ripke et al. (**2**)  Click here for additional data file

Genes (7): NRXN1, OPRPN, PRKAG2, PRKD3, PTP4A3, SHROOM2, UBN2
Column: Table2.XLSX-FINAL-Unnamed_33
Caption: Pct score cutoff of 0.9 was based on previous work of Ripke et al. (**2**)  Click here for additional data file

Genes (7): MGLL, NEFL, PRKAR2B, PTPN2, RAC1, RSKR, SUSD3
Column: Table2.XLSX-FINAL-Unnamed_34
Caption: Pct score cutoff of 0.9 was based on previous work of Ripke et al. (**2**)  Click here for additional data file

Genes (7): DMRT2, NECAP1, PITPNA, PRKD3, PTPN5, RALBP1, RWDD4
Column: Table2.XLSX-FINAL-Unnamed_35
Caption: Pct score cutoff of 0.9 was based on previous work of Ripke et al. (**2**)  Click here for additional data file

Genes (7): AP3S1, C11orf87, PTPN14, PXN, RAPGEF5, RASGRF1, TBCE
Column: Table2.XLSX-FINAL-Unnamed_36
Caption: Pct score cutoff of 0.9 was based on previous work of Ripke et al. (**2**)  Click here for additional data file

Genes (6): DFFB, LHFPL2, PTPRD, RAC1, RB1, ZNF710
Column: Table2.XLSX-FINAL-Unnamed_37
Caption: Pct score cutoff of 0.9 was based on previous work of Ripke et al. (**2**)  Click here for additional data file

Genes (6): GBP3, PXN, SEMA3B, SGCG, SRC, TMSB15B
Column: Table2.XLSX-FINAL-Unnamed_38
Caption: Pct score cutoff of 0.9 was based on previous work of Ripke et al. (**2**)  Click here for additional data file

Genes (6): COCH, LVRN, RYR2, SEMA4D, SLC43A2, TCF3
Column: Table2.XLSX-FINAL-Unnamed_39
Caption: Pct score cutoff of 0.9 was based on previous work of Ripke et al. (**2**)  Click here for additional data file

Genes (6): DTNA, OPRPN, PTN, RYR3, SHANK2, TCF4
Column: Table2.XLSX-FINAL-Unnamed_40
Caption: Pct score cutoff of 0.9 was based on previous work of Ripke et al. (**2**)  Click here for additional data file

Genes (5): AFM, MED27, SRGAP3, TCF3, TDRD7
Column: Table2.XLSX-FINAL-Unnamed_41
Caption: Pct score cutoff of 0.9 was based on previous work of Ripke et al. (**2**)  Click here for additional data file

Genes (5): PRKAB2, RHOBTB1, RSKR, TCF4, WNT7A
Column: Table2.XLSX-FINAL-Unnamed_42
Caption: Pct score cutoff of 0.9 was based on previous work of Ripke et al. (**2**)  Click here for additional data file

Genes (44): ADCY1, ADCY2, ADCY9, CALM1, CALM2, CALM3, CAMK2A, CREB5, DUSP10, DUSP4, DUSP5, DUSP8, GNA13, GSK3B, H3-3A, H3-3B, KDELR3, MAP3K1, MAPK1, MAPK3, NFATC1, PALM2AKAP2, PDE10A, PDE1B, PDE4A, PDE4D, PDE7A, PGC, PLCB1, PPP1R14B, PRKAG2, PRKAR2B, PRKD3, PTGS2, PTP4A3, PTPN14, PTPN2, PTPN5, PTPRD, PXN, RYR2, RYR3, TCF3, TCF4
Column: Table5.XLSX-Sheet4-Unnamed_2
Caption: a list of the variants identified for each significant gene set see Supplementary Table **5**  Click here for additional data file

Genes (24): AKT2, AXIN1, CDC42, CFL2, CREB5, CRKL, EFNA2, EFNA3, EFNB2, EPHA5, EPHA7, EPHA8, EPHB3, GNA13, GNAT1, GRIN2A, ITGA5, MAP3K14, MAPK1, MAPK3, NCK1, PGC, PXN, RAC1
Column: Table5.XLSX-Sheet4-Unnamed_4
Caption: a list of the variants identified for each significant gene set see Supplementary Table **5**  Click here for additional data file

Genes (41): ADAM15, ADAM23, AKT2, ARHGEF7, BMP7, CDC42, CFL2, CRKL, CXCL12, EFNA2, EFNA3, EFNB2, EPHA5, EPHA7, EPHA8, EPHB3, FZD3, GLIS2, GNA13, GNAT1, GSK3B, ITGA5, NCK1, NFATC1, NRP1, PGC, PIK3R3, PLCB1, PLXNA2, PLXNA3, PLXNB2, PRKAG2, PRKAR2B, PRKD3, PXN, RAC1, SEMA3B, SEMA4D, SHANK2, SRGAP3, WNT7A
Column: Table5.XLSX-Sheet4-Unnamed_6
Caption: a list of the variants identified for each significant gene set see Supplementary Table **5**  Click here for additional data file

Genes (12): AKT2, CDC42, CLDN11, MAP3K20, MAPK1, MAPK10, MAPK3, PGC, PRKAR2B, SRC, TJP1, YBX3
Column: Table5.XLSX-Sheet4-Unnamed_8
Caption: a list of the variants identified for each significant gene set see Supplementary Table **5**  Click here for additional data file

Genes (336): ABCC9, ABHD13, ABHD17A, ABHD6, ADO, AFM, AGO1, AGO4, AHCYL2, AHRR, AIDA, AIFM2, AJUBA, AKT2, ALDH1A2, AMACR, ANKRD12, ANKRD28, ANO8, AP1S3, ARHGAP44, ARHGAP5, ARHGEF18, ASPH, ATG14, ATPAF1, AURKA, B3GALT2, BLOC1S5, BTAF1, C1QTNF3, C21orf91, CA7, CACFD1, CACNA1C, CACNA1I, CALM1, CALM2, CALM3, CCNG2, CCZ1B, CD2AP, CDC42, CDC42BPA, CDCA7L, CDK2, CDK6, CEACAM19, CEP85L, CHD9, CHORDC1, CHST9, CISD1, CLDN11, CLEC16A, CNEP1R1, COCH, COL19A1, COL5A1, CPNE1, CSMD1, CTBP1, CTDSP2, CTRC, CTTNBP2, CTTNBP2NL, CUX1, CXADR, CXCL12, CYYR1, DCDC2, DENND11, DENND1B, DESI1, DFFB, DHX40, DIRAS2, DMRT2, DOK6, DSP, DTNA, DTX2, DUSP4, DUSP5, DUSP8, DYDC1, E2F6, EFR3A, ELFN2, EPHA5, EPHA7, ESRRA, ESRRG, EZH2, FAM117B, FAM76B, FAM78A, FAT3, FBXL7, FBXO32, FGF11, FNDC5, FNIP1, FOXN3, FRS2, FURIN, GABRA1, GALNT1, GALNT13, GAREM1, GBP3, GIGYF1, GK5, GLIPR1, GLIS2, GNAT1, GOLGA3, GORASP2, GPR85, GPX7, GRAMD2B, GRAMD4, GRK6, GXYLT1, H3-3A, H3-3B, HDX, HEG1, HERC3, HEY2, HIC1, HIPK2, HK3, HLF, HLTF, HNRNPDL, HTR2C, HTT, HYCC2, HYPK, IFT20, IMPACT, INPP5A, IRS2, ISM2, JMY, KCNMB2, KDM1A, KDM4A, KDM5B, KDM7A, KHDC4, KIT, KLF12, KLF4, L3MBTL4, LCP2, LONRF3, LRATD1, LRRTM4, LURAP1L, LUZP2, MAML1, MAP3K20, MAPK1, MAPK10, MAPK3, MBD2, MBTPS2, MED27, MET, METTL9, MIA3, MIB1, MIER3, MIMS2, MITF, MLC1, MPP1, MSI1, MSRB3, MTDH, MTF1, MTFR1, MYO1D, NAB2, NABP1, NCK1, NCOA2, NCOA3, NECAB3, NECAP1, NEFL, NETO1, NEUROD2, NEUROD4, NF1, NFASC, NIPBL, NOTCH1, NRG2, NRXN1, NSF, NUBPL, NXT2, OPRPN, OSER1, PAIP1, PALM2AKAP2, PARP8, PDCD6, PFKFB4, PGC, PHLDB2, PIK3R3, PLCXD2, PLEKHO2, POLR2C, PPARGC1A, PPP1CB, PPP1R9A, PRADC1, PRDM16, PRKAA1, PRKAB2, PRKAR2B, PRR16, PTBP1, PTGFRN, PTGS2, PTN, PTPN14, PTPN5, RAB35, RALBP1, RAPGEF5, RASSF8, RAVER2, RB1, RBM12, RBM41, RCC1, RCOR2, RGS6, RHOBTB1, RIC8B, RNF150, RNF4, RORA, RPL15, RPL28, RRAGD, RREB1, SBNO1, SCRT2, SELENOT, SEMA4D, SERF2, SERP1, SERPINA3, SGCG, SGTB, SH3PXD2B, SHROOM2, SIPA1L2, SLC12A2, SLC12A5, SLC16A6, SLC25A5, SLC30A4, SLC35A1, SLC35A4, SLC43A2, SLC4A7, SLC5A7, SLC6A8, SLC6A9, SMCP, SNRK, SPATA16, SPDYA, SPTLC1, SPTY2D1, SRC, SSBP3, ST13, ST3GAL3, STK38, STK40, SUSD3, SYNDIG1, TAF7L, TARDBP, TBC1D1, TBC1D12, TBCE, TBX3, TCF4, TENT4A, TFAP2A, TJP1, TLCD4, TMED5, TMEM132B, TMEM229B, TMX1, TNRC6B, TOR1B, TRAF3, TSC22D3, TSNAX, TXNDC5, UBE2G1, UNC79, USP28, USP30, VASH2, VKORC1, WBP1L, XRN1, YBX3, YTHDC1, ZBTB21, ZBTB7A, ZBTB7B, ZC3H3, ZC3H6, ZCCHC2, ZFP36L2, ZFYVE16, ZNF365, ZNF449, ZNF516, ZNF619, ZNF710, ZNF804A
Column: Table5.XLSX-Sheet4-Unnamed_10
Caption: a list of the variants identified for each significant gene set see Supplementary Table **5**  Click here for additional data file

Genes (11): AKT2, CDC42, CXCL12, EPHA5, EPHA7, GNAT1, MAPK1, MAPK3, NCK1, PGC, SRC
Column: Table5.XLSX-Sheet4-Unnamed_12
Caption: a list of the variants identified for each significant gene set see Supplementary Table **5**  Click here for additional data file

Genes (14): AKT2, CDC42, CXCL12, EPHA5, EPHA7, GLIS2, GNAT1, MAPK1, MAPK3, NCK1, PGC, PIK3R3, PRKAR2B, SEMA4D
Column: Table5.XLSX-Sheet4-Unnamed_14
Caption: a list of the variants identified for each significant gene set see Supplementary Table **5**  Click here for additional data file

Genes (20): AKT2, CDC42, CRKL, CXCL12, EFNA2, EPHA5, EPHA7, EPHA8, GLIS2, GNA13, GNAT1, GSK3B, MAPK1, MAPK3, NCK1, NFATC1, PGC, PIK3R3, PRKAR2B, PXN
Column: Table5.XLSX-Sheet4-Unnamed_16
Caption: a list of the variants identified for each significant gene set see Supplementary Table **5**  Click here for additional data file

Genes (17): AKT2, CDC42, CREB5, CRKL, CXCL12, EFNA2, EPHA5, EPHA7, EPHA8, GNA13, GNAT1, MAPK1, MAPK3, NCK1, PGC, PXN, SRC
Column: Table5.XLSX-Sheet4-Unnamed_18
Caption: a list of the variants identified for each significant gene set see Supplementary Table **5**  Click here for additional data file

Genes (565): ABCC9, ABHD13, ABHD17A, ABHD5, ABHD6, ABI3BP, ACSL6, ACTN2, ADAM23, ADO, AFM, AGO1, AGO4, AHCYL1, AHCYL2, AHR, AHRR, AIDA, AJUBA, AKT2, ALDH1A2, AMACR, ANKRD12, ANKRD28, ANO4, ANO8, AP1S3, AP3S1, APLN, APPL2, ARHGAP44, ARHGAP5, ARHGEF18, ARHGEF7, ARID4B, ASPH, ATG14, ATP10A, ATP11B, ATP1B1, ATP2B2, ATPAF1, AURKA, B3GALT2, BAG4, BAIAP2L1, BAZ1A, BAZ2A, BCL2L13, BCOR, BDP1, BEND6, BICRAL, BLOC1S5, BNIP2, BRD1, BTAF1, C1QTNF3, C21orf91, C2CD2, CA7, CABLES2, CACFD1, CACNA1C, CACNA1G, CACNA1I, CACNB2, CADPS, CALCOCO1, CALM1, CAPN2, CCNG2, CCZ1B, CD2AP, CD69, CD83, CDC37L1, CDC42, CDC42BPA, CDK2, CDK6, CEACAM19, CEP128, CEP63, CEP85L, CFAP61, CHD9, CHM, CHORDC1, CHST10, CHST9, CILK1, CISD1, CLDN11, CLDN22, CLEC16A, CNEP1R1, CNTN3, COCH, COL19A1, COL5A1, CPNE1, CPSF6, CSE1L, CSMD1, CSNK1G3, CTBP1, CTDSP2, CTRC, CTSF, CTTNBP2, CTTNBP2NL, CUL4A, CUX1, CXADR, CXCL12, CYB5R4, CYYR1, DCDC2, DDX3X, DENND1B, DEXI, DFFB, DGKG, DHX40, DIPK2A, DLGAP1, DMRT2, DMRT3, DR1, DSP, DTNA, DUSP4, DUSP5, DVL2, DYDC1, E2F6, E2F7, EDIL3, EFHC2, EFR3A, EGR2, EHBP1L1, EIF2S3, ELFN2, ELMOD2, ELOVL1, ELOVL2, EMCN, EMSY, EPHA5, EPHA7, ERBIN, ERG, ESRRA, ESRRG, EZH2, FAM117B, FAM221B, FAM76B, FAM78A, FAM81A, FAT3, FBXL7, FBXO32, FBXW7, FGF9, FHIP2B, FKBP1A, FMNL2, FNBP1L, FNDC5, FNIP1, FOXN3, FOXP2, FOXP4, FRMD6, FRS2, FURIN, FUT9, GABRA1, GALNT1, GALNT13, GAREM1, GBP3, GCA, GIGYF1, GJC1, GK5, GLIPR1, GLIS2, GLRX3, GLS, GNAT1, GOLGA3, GORASP2, GPD2, GPR137B, GPR158, GPX7, GRAMD2B, GRAMD4, GRIN2A, GRIP1, GXYLT1, H3-3A, H3-3B, HAPLN2, HDX, HEG1, HERC3, HERPUD2, HEY2, HIC1, HIPK2, HK3, HLF, HLTF, HMGCLL1, HMGN3, HNRNPDL, HTR2C, HTT, HYCC2, HYPK, IFT20, IFT56, IGFBP5, IMPACT, ING2, INPP5A, INSL5, IRS2, ISM2, JDP2, JMY, KANK4, KCNA2, KCND2, KCNMB2, KDELR3, KDM1A, KDM4A, KDM5B, KDM7A, KHDC4, KIT, KLF12, KLF15, KLF4, KLHL10, L3MBTL4, LBX1, LCP2, LEPROT, LMBR1L, LONRF3, LRATD1, LRP12, LRRTM4, LURAP1L, LUZP2, MAML1, MAP3K1, MAP3K14, MAP3K20, MAPK1, MAPK10, MAPK3, MAX, MBD2, MBD6, MBNL2, MBTPS2, MCOLN3, MED1, MED27, MEGF9, MET, METTL9, MGAT5B, MGRN1, MIA3, MIB1, MIER3, MIMS2, MITF, MLC1, MPP1, MRGBP, MS4A2, MSANTD2, MSI1, MSRB3, MTDH, MTF1, MTFR1, MXRA7, MYO1C, MYO1D, NAA25, NAB2, NABP1, NBEA, NCK1, NCKAP5, NCOA2, NCOA3, NECAB3, NECAP1, NEFH, NEFL, NETO1, NEUROD1, NEUROD2, NEUROD4, NF1, NFASC, NIPBL, NKAPD1, NOTCH1, NOVA1, NREP, NRG2, NRG3, NRXN1, NRXN3, NSF, NSG1, NT5DC2, NTAQ1, NUBPL, NUCKS1, NXT2, OPRPN, OSBPL3, OSER1, OSGEP, OXR1, PABPC4L, PAIP1, PALM2AKAP2, PAQR3, PARP8, PCDH9, PDCD6, PDCL, PDE1B, PDLIM3, PFKFB4, PGC, PGM2, PHF20, PHLDB2, PHTF2, PIAS2, PIK3R3, PIP4P2, PIP5KL1, PLCB1, PLCXD2, PLEKHA5, PLEKHO2, POLR2C, PPARGC1A, PPP1CB, PPP1R9A, PPP4R3A, PRADC1, PRDM1, PRDM16, PRKAA1, PRKAB2, PRKAR2B, PRKD3, PRR16, PTBP1, PTGFRN, PTGS2, PTN, PTPN14, PTPN2, PTPN5, RAB35, RAB9A, RALBP1, RANBP2, RANBP9, RAPGEF5, RASIP1, RASSF8, RAVER2, RB1, RBBP6, RBM12, RBM27, RBM41, RCC1, RCN3, RCOR2, RELL1, RGS6, RGS7BP, RHOBTB1, RIC1, RIC8B, RNASE6, RNF138, RNF150, RNF152, RNF4, RNF6, RORA, RPGRIP1L, RPL15, RPL28, RRAGD, RREB1, RWDD4, RYR2, SASH3, SATB2, SBNO1, SCRT2, SDR39U1, SELENOT, SEMA4D, SERF2, SERP1, SERPINA3, SEZ6L2, SGCG, SGK1, SGTB, SH3BP5, SH3PXD2B, SHROOM2, SIPA1L2, SLC12A2, SLC12A5, SLC16A6, SLC17A6, SLC19A2, SLC1A5, SLC25A5, SLC30A4, SLC35A1, SLC35A4, SLC39A13, SLC43A2, SLC46A3, SLC4A7, SLC5A7, SLC6A8, SLC6A9, SLMAP, SMC6, SMCP, SNRK, SNX25, SPATA16, SPATS2, SPDYA, SPTLC1, SRC, SS18, SSBP3, SSR1, ST13, ST18, ST3GAL3, STAC, STK3, STK38, STK38L, STK40, STRBP, STX17, SULF1, SUSD3, SUZ12, SWT1, SYNDIG1, SYT1, TAF7L, TARDBP, TBC1D1, TBC1D12, TBCE, TBX3, TCF12, TCF3, TCF4, TDRD7, TENT4A, TFAP2A, TFAP2C, TGFA, THNSL1, TJP1, TLCD4, TMED5, TMED6, TMEM132B, TMEM135, TMEM229B, TMEM87B, TMPO, TMX1, TNFAIP1, TNRC6B, TOR1B, TRAF3, TRIM23, TRMT6, TRPS1, TSC22D3, TSLIG3A, TSN, TSNAX, TWIST1, TXNDC5, UBE2G1, UBE3C, UBXN4, UGP2, UNC79, URB2, USP28, USP30, USP36, VASH2, VAX1, VKORC1, VPS37A, WBP1L, WIF1, WNT7A, XRN1, YBX1, YBX3, YTHDC1, ZBTB21, ZBTB7A, ZBTB7B, ZC3H3, ZC3H6, ZCCHC2, ZDHHC5, ZFP36L2, ZFPM2, ZFYVE16, ZMAT4, ZMYM5, ZMYND11, ZNF217, ZNF280C, ZNF326, ZNF365, ZNF385D, ZNF449, ZNF516, ZNF619, ZNF710, ZNF804A
Column: Table5.XLSX-Sheet4-Unnamed_20
Caption: a list of the variants identified for each significant gene set see Supplementary Table **5**  Click here for additional data file

Genes (14): ADCY1, CACNA1C, CALM1, CALM2, CALM3, CAMK2A, CREB5, GRIA1, GRIA4, MAPK1, MAPK3, PGC, PPP1CB, PRKAR2B
Column: Table5.XLSX-Sheet4-Unnamed_22
Caption: a list of the variants identified for each significant gene set see Supplementary Table **5**  Click here for additional data file

Genes (17): AKT2, CDC42, CLDN11, GSK3B, GUCY1A2, MAP2K4, MAP3K13, MAP3K20, MAPK1, MAPK10, MAPK3, NECTIN1, PGC, PRKAR2B, SRC, TJP1, YBX3
Column: Table5.XLSX-Sheet4-Unnamed_24
Caption: a list of the variants identified for each significant gene set see Supplementary Table **5**  Click here for additional data file

Genes (19): ADAM23, AKT2, ARHGEF7, CDC42, CXCL12, EPHA5, EPHA7, GLIS2, GNAT1, MAPK1, MAPK3, NCK1, PGC, PIK3R3, PLCB1, PRKAR2B, PRKD3, SEMA4D, WNT7A
Column: Table5.XLSX-Sheet4-Unnamed_26
Caption: a list of the variants identified for each significant gene set see Supplementary Table **5**  Click here for additional data file

Genes (13): AKT2, CDC42, CXCL12, EPHA5, EPHA7, GNAT1, GRIN2A, MAP3K14, MAPK1, MAPK3, NCK1, PGC, SRC
Column: Table5.XLSX-Sheet4-Unnamed_28
Caption: a list of the variants identified for each significant gene set see Supplementary Table **5**  Click here for additional data file

Genes (602): ABCC9, ABHD13, ABHD17A, ABHD5, ABHD6, ABI3BP, ACSL6, ACTN2, ADAM23, ADGRB3, ADO, AFM, AGO1, AGO4, AHCYL1, AHCYL2, AHR, AHRR, AIDA, AIFM2, AJUBA, AKT2, ALDH1A2, AMACR, ANKRD12, ANKRD28, ANO4, ANO8, AP1S3, AP3S1, APLN, APPL2, ARHGAP44, ARHGAP5, ARHGEF18, ARHGEF7, ARID4B, ASPH, ATG14, ATP10A, ATP11B, ATP1B1, ATP2B2, ATPAF1, AURKA, B3GALT2, BAG4, BAIAP2L1, BAZ1A, BAZ2A, BCL2L13, BCOR, BDP1, BEND3, BEND6, BICRAL, BLOC1S5, BNIP2, BRD1, BTAF1, C1QTNF3, C21orf91, C2CD2, CA7, CABLES2, CACFD1, CACNA1C, CACNA1G, CACNA1I, CADPS, CALCOCO1, CALM2, CALM3, CAPN2, CCNG2, CCZ1B, CD2AP, CD69, CD83, CDC37L1, CDC42, CDC42BPA, CDCA7L, CDH8, CDK2, CDK6, CEACAM19, CELF2, CEP128, CEP63, CEP85L, CFAP61, CHD9, CHM, CHORDC1, CHST10, CHST9, CILK1, CISD1, CLDN11, CLDN22, CLEC16A, CNEP1R1, CNTN3, COCH, COL19A1, COL5A1, CPNE1, CPSF6, CSE1L, CSMD1, CSNK1G3, CSTF2T, CTBP1, CTDSP2, CTRC, CTSF, CTTNBP2, CTTNBP2NL, CUL4A, CUX1, CXADR, CXCL12, CYB5R4, CYYR1, DCDC2, DDX3X, DENND11, DENND1B, DESI1, DEXI, DFFB, DGKG, DHX40, DIPK2A, DIRAS2, DLGAP1, DMRT2, DMRT3, DOK6, DR1, DSP, DTNA, DTX2, DUSP4, DUSP5, DUSP8, DVL2, DYDC1, E2F6, E2F7, EDIL3, EFHC2, EFR3A, EGR2, EHBP1L1, EIF2S3, ELFN2, ELMOD2, ELOVL1, ELOVL2, EMCN, EMSY, EPHA5, EPHA7, ERBIN, ERG, ESRRA, ESRRG, EZH2, FAM117B, FAM221B, FAM76B, FAM78A, FAM81A, FAT3, FBN2, FBXL7, FBXO32, FBXW7, FGF11, FGF9, FHIP2B, FKBP1A, FLVCR2, FMNL2, FNBP1L, FNDC5, FNIP1, FOXN3, FOXP2, FOXP4, FRMD6, FRS2, FRY, FURIN, FUT9, GABRA1, GALNT1, GALNT13, GAREM1, GBP3, GCA, GIGYF1, GJC1, GK5, GLIPR1, GLIS2, GLRX3, GLS, GNAT1, GOLGA3, GORASP2, GPD2, GPR137B, GPR158, GPR85, GPX7, GRAMD2B, GRAMD4, GREB1, GRIN2A, GRIP1, GRK6, GXYLT1, H3-3A, H3-3B, HAPLN2, HDX, HEG1, HERC3, HERPUD2, HEY2, HIC1, HIP1R, HIPK2, HK3, HLF, HLTF, HMGCLL1, HMGN3, HNRNPDL, HOXC4, HOXD10, HTR2C, HTT, HYCC2, HYPK, IFT20, IFT56, IGFBP5, IMPACT, ING2, INPP5A, INSL5, IRS2, ISM2, JDP2, JMY, KANK4, KCNA2, KCND2, KCNMB2, KDELR3, KDM1A, KDM4A, KDM5B, KDM7A, KHDC4, KIT, KLF12, KLF15, KLF4, KLHL10, KLHL3, L3MBTL4, LBX1, LCP2, LEMD2, LEPROT, LMBR1L, LONRF3, LRATD1, LRP12, LRRTM4, LURAP1L, LUZP2, MAML1, MAP3K1, MAP3K14, MAP3K20, MAPK1, MAPK10, MAPK3, MARK3, MAX, MBD2, MBD6, MBNL2, MBTPS2, MCOLN3, MED1, MED27, MEGF9, MET, METTL9, MGAT5B, MGRN1, MIA3, MIB1, MIER3, MIMS2, MITF, MLC1, MPP1, MRGBP, MS4A2, MSANTD2, MSI1, MSRB3, MTDH, MTF1, MTFR1, MXRA7, MYO1C, MYO1D, NAA25, NAB2, NABP1, NBEA, NCK1, NCKAP5, NCOA2, NCOA3, NECAB3, NECAP1, NEFH, NEFL, NETO1, NEUROD1, NEUROD2, NEUROD4, NF1, NFASC, NFYC, NIPBL, NKAPD1, NOTCH1, NOVA1, NREP, NRG2, NRG3, NRXN1, NRXN3, NSF, NSG1, NT5DC2, NTAQ1, NUBPL, NUCKS1, NXT2, OPRPN, OSBPL3, OSER1, OSGEP, OXR1, PABPC4L, PAIP1, PALM2AKAP2, PAQR3, PARP8, PCDH9, PDCD6, PDCL, PDE1B, PDLIM3, PFKFB4, PGC, PGM2, PHF20, PHF3, PHLDB2, PHTF2, PIAS2, PIK3R3, PIP4P2, PIP5KL1, PLCB1, PLCXD2, PLEKHA5, PLEKHO2, POLR2C, PPARGC1A, PPP1CB, PPP1R9A, PPP4R3A, PRADC1, PRDM1, PRDM16, PRKAA1, PRKAB2, PRKAR2B, PRKD3, PRR16, PTBP1, PTGFRN, PTGS2, PTN, PTPN14, PTPN2, PTPN5, RAB35, RAB9A, RALBP1, RANBP2, RANBP9, RAP2C, RAPGEF5, RASIP1, RASSF8, RAVER2, RB1, RBBP6, RBM12, RBM27, RBM41, RCC1, RCN3, RCOR2, RELL1, RGMB, RGS6, RGS7BP, RHOBTB1, RIC1, RIC8B, RNASE6, RNF138, RNF150, RNF152, RNF4, RNF6, RORA, RPGRIP1L, RPL15, RPL28, RRAGD, RREB1, RWDD4, RYR2, SASH3, SATB2, SBNO1, SCRT2, SDR39U1, SELENOT, SEMA4D, SERF2, SERP1, SERPINA3, SEZ6L2, SGCG, SGK1, SGTB, SH3BP5, SH3PXD2B, SHROOM2, SIPA1L2, SLC12A2, SLC12A5, SLC16A6, SLC17A6, SLC19A2, SLC1A5, SLC25A5, SLC30A4, SLC35A1, SLC35A4, SLC39A13, SLC43A2, SLC46A3, SLC4A7, SLC5A7, SLC6A8, SLC6A9, SLMAP, SMC6, SMCP, SNRK, SNX25, SPATA16, SPATS2, SPDYA, SPTLC1, SPTY2D1, SRC, SS18, SSBP3, SSR1, ST13, ST18, ST3GAL3, STAC, STK3, STK38, STK38L, STK40, STRBP, STX17, SULF1, SUSD3, SUZ12, SWT1, SYN3, SYNDIG1, SYT1, TAF7L, TARDBP, TBC1D1, TBC1D12, TBCE, TBX3, TCF12, TCF3, TCF4, TDRD7, TENT4A, TFAP2A, TFAP2C, TGFA, THNSL1, TJP1, TLCD4, TMED5, TMED6, TMEM132B, TMEM135, TMEM229B, TMEM50B, TMEM87B, TMPO, TMX1, TNFAIP1, TNRC6B, TOR1B, TP63, TRAF3, TRIM23, TRMT6, TRPS1, TSC22D3, TSLIG3A, TSN, TSNAX, TWIST1, TXNDC5, UBE2G1, UBE2H, UBE3C, UBXN4, UGP2, UNC79, URB2, USP28, USP30, USP36, VASH2, VAX1, VKORC1, VPS37A, WBP1L, WIF1, WNT7A, WSB1, XRN1, YBX1, YBX3, YTHDC1, YTHDF3, ZBTB21, ZBTB7A, ZBTB7B, ZC3H3, ZC3H6, ZCCHC2, ZDHHC5, ZFP36L2, ZFPM2, ZFYVE16, ZMAT4, ZMYM5, ZMYND11, ZNF217, ZNF280C, ZNF326, ZNF365, ZNF385D, ZNF449, ZNF516, ZNF619, ZNF710, ZNF804A
Column: Table5.XLSX-Sheet4-Unnamed_30
Caption: a list of the variants identified for each significant gene set see Supplementary Table **5**  Click here for additional data file

Genes (16): ACTN2, AKT2, CDC42, CLDN11, CLDN22, MAP3K1, MAP3K14, MAP3K20, MAPK1, MAPK10, MAPK3, PGC, PRKAR2B, SRC, TJP1, YBX3
Column: Table5.XLSX-Sheet4-Unnamed_32
Caption: a list of the variants identified for each significant gene set see Supplementary Table **5**  Click here for additional data file

Genes (9): CDC42, CDK2, CDK6, E2F6, MAPK1, MAPK3, PGC, RB1, TCF4
Column: Table5.XLSX-Sheet4-Unnamed_36
Caption: a list of the variants identified for each significant gene set see Supplementary Table **5**  Click here for additional data file

Genes (5): CDC42, CLDN11, MAPK1, MAPK3, PGC
Column: Table5.XLSX-Sheet4-Unnamed_38
Caption: a list of the variants identified for each significant gene set see Supplementary Table **5**  Click here for additional data file

Genes (5): MAPK1, MAPK3, PGC, PTGS2, TCF4
Column: Table5.XLSX-Sheet4-Unnamed_40
Caption: a list of the variants identified for each significant gene set see Supplementary Table **5**  Click here for additional data file

Paper: PMC4403556
